Paper: PMC3926809
Gene lists read by software from the paper's tables and supplementary files (Rummagene). Names were converted to human gene symbols, whatever the organism studied; row order is not kept.

Column: v1.xml-Table_2-potential_gene_of_interest
Genes (9): RNF20, MTUS1, SSBP2, GSDME, TFF1, FANCM, RASGRP3, PTPRN2, CDKN2A
